Paper: PMC3120883
Gene lists read by software from the paper's tables and supplementary files (Rummagene). Names were converted to human gene symbols, whatever the organism studied; row order is not kept.

Column: pone.0021436.s009.xlsx-Sheet1-Unnamed_1
Caption: Q-PCR analysis. Designed PCR primers mapping to the enriched regions were manufactured by MWG (**Table S2**)  PCR Primers.(XLSX)  Click here for additional data file
Genes (6): BDNF, HOXA13, LIN28B, MCM8, NME2, RAB5C

Column: pone.0021436.s008.xlsx-Sheet1-Unnamed_0
Caption: designed for seven randomly selected regions showing enhanced MeCP2 binding on the ChIP-chip experiments (**Table S1**)  Comparison of MeCP2 ChIP-chip results with Yasuai et al 2008.(XLSX)  Click here for additional data file
Genes (9): DLX5, JUNB, KPNB1, NUP133, SDHD, SNRPN, STMN4, SYT3, UCHL1
